Paper: PMC10229793
Source: Rummagene, which extracts columns of genes from supplementary tables. Genes are given as human symbols even where the study used another organism, and not in the table's order.

Column: fonc-13-963411.pdf-7-Gene
Genes (10): GNAS, CLYBL, DBNDD2, NMRK1, COL4A5, ZNF774, COX15, MMS19, HBA1, PNCK

Column: Table_6.xlsx-gene_info-gene
Caption: Click here for additional data file
Genes (89): CYP51A1, CAMK2B, GLUD2, FBXO43, HAO1, SARDH, CDC25C, ESPL1, ECI2, ALDH6A1, PPP3CA, EHHADH, SMS, CDK1, AOC1, MVK, GNMT, CYP1B1, MAPK12, E2F1, TTK, ANAPC11, CDC20, TM7SF2, IDH2, AURKA, GAMT, PSAT1, MAD2L1, PEX11A, SC5D, DHCR7, CDC25A, CCNE2, ACAD8, BUB1, ARG1, MAOA, CDC6, ACSL3, DHCR24, PXMP4, CKB, GLUD1, PKMYT1, ALDH4A1, ALDH3B2, CBS, RPS6KA6, IDH1, PEX10, PXMP2, ARG2, HSD17B4, PCCB, DECR2, PTTG1, PPP3R2, ALDH18A1, ACAT2, DDC, SLC27A2, GCAT, CRAT, SMC1B, CCNB1, MAD2L2, AADAT, ABAT, E2F5, ORC5, ACY1, SQLE, ACADSB, CHDH, ODC1, EBP, MIF, CKM, BUB1B, ALDH1A3, AMACR, PLK1, PYCR1, ADCY1, CCNB2, ACACA, MCCC2, CDC45

Column: Table_3.xlsx-gene_info-gene
Caption: Click here for additional data file
Genes (353): MYH3, CD3G, TGFBR2, CXCR6, MAG, GRIK5, SDC3, IL2RG, GRID1, PDGFRB, HTR2A, CNTN1, TNFRSF4, HLA-A, NGFR, CD19, SGCB, CD5, IL10RA, EDNRB, GABRB2, HLA-F, THPO, PLEKHO2, HLA-DOB, IL12B, PTGS2, CXCL5, CCL19, ADRA1B, CD1E, GABRP, FLT1, CLDN1, RAG1, ITGB8, NCF4, CNTFR, OSM, CYBA, CD274, CD80, SCTR, NRXN2, GRIK2, GRIA4, BDKRB2, CD40LG, P2RX2, CCL3L3, AICDA, ADRA2B, SGCG, FCGR1A, ICAM1, ITGA8, EDNRA, HTR1F, S1PR5, FOS, P2RY13, HCRTR1, SDC4, GZMA, CCR8, TACR1, IL6, CDH3, FPR1, CCL3, CCL18, ADRB3, S1PR4, P2RY14, IL1A, IL7R, CD1C, C3, RELT, PTGDR, GLRB, CD8B, PTPRC, TFRC, ADRA1A, IFNG, HLA-DRA, ITGA5, TGFB1, ZAP70, HRH2, CD55, LIF, KLRD1, CD28, ITGA3, CSF1R, JAM2, NCF2, PTH1R, FCER2, CHRM2, TNFRSF1B, CXCL2, ITGAM, CD40, TACR2, CXCL3, IL20RB, OSMR, PRKCB, CLDN11, IL15RA, DRD1, PDGFRA, CD3E, CAV1, GZMB, CCL5, IL18RAP, PTGER1, TNFRSF13B, JAK3, S1PR3, GIPR, GPR156, TNFRSF17, GH1, ITGA2, IL4R, SGCA, SPN, PDCD1LG2, BTK, CSF3R, CD3D, JAK2, CTLA4, TNFSF13B, CR1, ADORA3, TBXA2R, IL22RA2, CD22, GLP2R, HLA-DMB, CCL14, GABBR1, CXCL12, ITGB3, IL23A, CD33, TNFSF11, CD4, IL2RA, NPY5R, LPAR1, GRIN2A, CHRNA4, FLT3, CD7, CD27, ITGA4, IL1B, CD226, C5AR1, IL6ST, GRIA1, KIT, P2RX6, BMP7, ADORA2B, NPY1R, SELL, XCR1, MAS1, HLA-DPA1, FYN, C3AR1, FCGR2A, CCL8, HLA-DMA, ADORA1, IFNGR1, CCL17, ITGB7, HTR7, CCL3L1, IL2, CLDN5, ADA, LHCGR, SELPLG, NFASC, IFNE, CYSLTR2, GABRE, GPR83, TLR2, CDH2, S1PR2, CCL28, CD1D, AVPR2, MPZ, MYH6, TNFRSF21, NLGN3, SDC1, PTGER3, CD37, CCR6, JUN, CD8A, SSTR2, LAMA2, TNFRSF12A, AVPR1A, HLA-DPB1, LEPR, VIPR2, IL12RB2, CXCR4, CCR5, MYH14, CHRNA7, CCL24, PTGER4, FPR3, CALCR, PTAFR, TNFRSF13C, CCR1, GRIK3, TLR4, ICOS, RAC2, CNR1, HLA-DQB1, CADM3, TNFSF18, CCL20, KDR, NLGN2, NMUR1, CX3CL1, IL18R1, TG, CSF1, PRF1, CCL4L2, CD14, PIGR, CSF3, CCL23, CCL13, GRIN2B, EPOR, HLA-DOA, LEP, P2RX7, ITGAL, IL1R2, CRHR1, ACVRL1, P2RY10, NOS2, IL15, MYH7, DMD, CD6, MET, PDGFC, CLDN16, HLA-G, GRIA2, HLA-DRB1, CXCL1, CNTNAP1, FAS, CNTN2, HLA-E, NR3C1, NEGR1, IL10, SIGLEC1, IL12A, SELE, ADRA1D, P2RY2, LCK, KLRC1, P2RX1, XCL1, IL18, L1CAM, GABRQ, S1PR1, IL12RB1, CHRNA1, MYH7B, MYH11, TNFSF8, CTSG, CCR10, BMP2, TNFSF9, CSF2RB, CD86, HLA-DQA2, FPR2, CCL16, TNFRSF25, TSLP, CCR4, TNFRSF9, HTR1D, CCR7, NCAM1, ITGB2, CD34, CLDN9, GRIN2C, CCL4, JAM3, CD36, NCF1, CTF1, GRIK4, PDCD1, TSHR, CCL22, DRD2, HRH1, CHRNE, ITGA9, ADCYAP1R1, VCAM1, CD2, HGF, CCL11, HLA-DRB5, PTGER2, GRIA3, IL13, XCL2, CD1B, CDH5, GABRG1, ICAM2, NFKBIA, HLA-DQA1, CXCL6
